Paper: PMC8444148 (part 1 of 2)
Source: Rummagene, which extracts columns of genes from supplementary tables. Genes are given as human symbols even where the study used another organism, and not in the table's order.

Column: NIHMS1529754-supplement-1529754_Tab_S1.xlsx-b_Primer_sequences-b_List_of_primer_sequences_used_in_the_current_study
Caption: The guide RNA primers were designed as shown in **Supplementary Table 1b**
Genes (11): ATF4 BMP4 FGF18 GABRA5 GAPDH GRIN1 GRIN3A GRM8 PDE5A SULF1 SYNPR

Column: NIHMS1529754-supplement-1529754_Tab_S2.xlsx-upregulated_in_ATF4OE_txt-RNA-seq_of_C3_ATF4_OE_and_C3_neurons
Caption: used and a fold change threshold was set at log2 (fold change) > ±1 (**Supplementary Table 2**)
Genes (1275): A2M AADAT ABCA5 ABLIM3 ABRACL ACAT2 ACBD7 ACCS ACKR3 ACTC1 ACTL6B ACTN2 ACVR2A ACVR2B ADAM22 ADAP1 ADARB2 ADCY1 ADCY5 ADGRA1 ADGRB1 ADGRB3 ADGRV1 ADORA1 ADRA1A ADRA1B ADRA2A ADRA2C AFF2 AGAP2 AHRR AIF1L AKAP5 AKR1C1 AKR1C2 AKR1C3 ALDOC ALK AMBN AMER2 AMER3 AMIGO2 ANK3 ANKRD13B ANKRD34B ANKRD36B ANKRD36C ANKRD45 ANKRD55 ANLN APBA1 ARAP3 ARC ARG2 ARHGAP11A ARHGAP33 ARHGAP36 ARHGDIG ARK2C ARL3 ARRB1 ARX ASCL1 ASF1B ASIC1 ASPHD1 ASPM ASTN1 ATCAY ATP1B3 ATP2B3 ATP6V0A4 ATP8A2 ATRNL1 AURKA AURKB AVPR1B B3GALT2 B3GALT4 B3GAT1 B3GAT2 B4GALNT1 BCHE BCL11A BCL11B BCL2L1 BEGAIN BEND4 BEND5 BHLHE22 BHLHE23 BICD1 BICDL1 BLM BMP3 BORA BRINP1 BRINP2 BRINP3 BRS3 BTF3L4 BUB1 BUB1B BZW2 C11orf87 C11orf96 C15orf61 C18orf54 C19orf73 C1QL2 C1QL3 C1orf216 C2CD4C C2orf72 C2orf80 C4orf50 C9orf72 CA10 CACNA1B CACNA1I CACNA2D3 CACNG1 CACNG5 CADM1 CADM2 CALB1 CALB2 CALN1 CALY CAMK1G CAMK2A CAMK2N1 CAMK4 CAMKV CAPN14 CAPN6 CARHSP1 CARMIL2 CASQ1 CAT CBFA2T3 CBLN2 CBX8 CCDC152 CCDC184 CCDC71L CCDC85A CCKAR CCKBR CCNA1 CCNA2 CCNB1 CCNB2 CCND2 CCSAP CCSER1 CD200 CD82 CDC20 CDC25A CDC25C CDC42 CDC45 CDC7 CDCA2 CDCA5 CDCA7 CDCA7L CDCA8 CDH22 CDH7 CDHR1 CDHR2 CDK1 CDK5R1 CDK5R2 CDKN2C CDKN2D CDT1 CDYL2 CEBPZOS CELF3 CELF4 CELF5 CELF6 CELSR3 CEND1 CENPE CENPF CENPH CENPN CENPV CEP55 CEP85 CFAP91 CFC1B CFD CGREF1 CHGB CHL1 CHN1 CHRM1 CHRM2 CHRNA4 CHRNB2 CHST1 CHST8 CIBAR2 CKAP2L CKB CKMT1A CKMT1B CKS2 CLMP CLVS2 CNGB1 CNPY1 CNTNAP2 CNTNAP5 COMMD6 COMTD1 CORO1A CORO2A CPEB3 CPLX1 CPLX2 CPNE7 CREB5 CREG2 CRH CRHR1 CRYGA CSMD1 CSMD3 CTSF CTTNBP2 CYGB CYP4X1 CYSLTR2 DAB1 DAO DCLK3 DDX3Y DEPDC1 DEPDC1B DERL3 DHCR24 DHCR7 DIRAS1 DIRAS2 DIRAS3 DIXDC1 DLG2 DLGAP1 DLGAP2 DLGAP3 DLGAP5 DLK1 DLX1 DLX2 DLX5 DLX6 DMRTA2 DMTN DNAH2 DNAH9 DNAI1 DNAJC12 DNAJC6 DNER DNM1 DNM3 DOC2B DOK4 DOLPP1 DPF1 DPYD DSCAML1 DTL DTNBP1 DTX1 DUSP2 DUSP4 DUSP8 DUSP9 DYDC2 DYNC1I1 E2F1 E2F2 E2F8 ECEL1 ECT2 EEPD1 EFNA1 EFNA3 EGF EGR3 EIF1AY ELAPOR1 ELAVL2 ELAVL3 ELAVL4 ELFN2 ELMOD1 ELOVL2 ELOVL6 EMX1 EMX2 EOMES EPHA5 EPHA8 EPS8L1 EPX ERC2 ETFB ETV1 EXOSC5 F3 FAAH2 FABP5 FABP7 FADS1 FAIM2 FAM107B FAM110A FAM111B FAM131B FAM131C FAM13C FAM149A FAM163B FAM181B FAM219A FAM222A FAM241B FAM78B FAM81A FAXC FBLN1 FBN3 FBXL16 FBXO41 FBXO48 FDFT1 FEZF1 FEZF2 FGD3 FGF14 FGF19 FGF23 FGF3 FGF9 FGFBP3 FGFR3 FIGN FLG FLT4 FNDC11 FNDC9 FOXD2 FOXG1 FOXM1 FOXN4 FOXO6 FOXP2 FPGT-TNNI3K FRAT1 FRMD4B FRY FSD1L FUT9 FXYD2 FXYD6 FXYD7 FZD8 FZD9 G0S2 GABBR2 GABRA1 GABRA2 GABRA3 GABRA4 GABRA5 GABRB1 GABRB2 GABRG1 GABRG2 GAD1 GAD2 GAL3ST4 GALNT13 GALNT9 GALNTL6 GCK GDAP1L1 GDF9 GDPD1 GFY GHRH GJD2 GLCCI1 GLRA3 GLYATL1 GLYATL2 GMIP GNAO1 GNG3 GNG4 GNG8 GNRH1 GNRHR GOLGA7B GPC1 GPC2 GPC5 GPM6A GPR12 GPR137C GPR21 GPR22 GPR26 GPR39 GPR45 GPR50 GPR85 GPR88 GPRIN1 GPRIN2 GPSM1 GRB14 GREM2 GRIA1 GRIA2 GRIA3 GRID1 GRIK1 GRIK2 GRIK3 GRIN1 GRIN2B GRIN2D GRIN3A GRIP2 GRK3 GRK5 GRM2 GRM4 GRM5 GRP GSTM3 GSX2 GTSE1 H1-10 H1-2 H2AJ H2BC21 H2BC5 HAPLN2 HAS2 HASPIN HBQ1 HCN1 HCN2 HCN3 HCN4 HCRTR2 HDAC9 HDGFL3 HECW1 HERC3 HES4 HES5 HES7 HGFAC HHIPL1 HIP1R HJURP HMGA1 HMGA2 HMGB2 HMGCR HMGCS1 HMSD HMX2 HMX3 HNRNPR HPCA HPCAL4 HPGD HRH3 HS6ST2 HS6ST3 HSBP1L1 HSD11B1L HTR2A ID4 IDI1 IGDCC3 IGSF21 IGSF9 IL1RAPL2 IL33 INA INPP5J INSIG1 INSM2 INSRR INSYN1 IPCEF1 IQGAP3 ISL1 ISLR2 ITGBL1 JAG2 JAKMIP1 JAKMIP3 JPH1 JPT1 KANK4 KCNA1 KCNA3 KCNA4 KCNA5 KCNAB1 KCNAB2 KCNAB3 KCNB2 KCNC1 KCNC2 KCND2 KCNF1 KCNH3 KCNH4 KCNH5 KCNH7 KCNIP1 KCNIP4 KCNJ10 KCNJ3 KCNJ9 KCNK2 KCNK9 KCNMB2 KCNN1 KCNQ2 KCNQ3 KCNV1 KCTD8 KDM5D KDR KEL KHDC3L KHDRBS3 KIAA0319 KIF11 KIF14 KIF17 KIF18A KIF18B KIF20A KIF21B KIF23 KIF26A KIF2C KIF3A KIF3C KIF4A KIF4B KIFC1 KIT KLHL1 KLHL10 KLHL2 KLHL35 KLHL7 KRTAP5-1 KSR2 L1CAM LAMB3 LBH LCOR LCORL LDLR LEF1 LGI2 LHFPL3 LHFPL4 LHX2 LHX5 LHX6 LHX8 LHX9 LIMD2 LIN28B LIN9 LINGO3 LIPG LIX1 LMNB1 LMO1 LMO2 LMO3 LMO4 LMTK3 LRP2 LRRC10B LRRC20 LRRC26 LRRC3B LRRC49 LRRC61 LRRC7 LRRCC1 LRRTM2 LRRTM3 LRTM2 LSAMP LST1 LTBP4 LUZP2 LYPD3 LZTS1 MAD2L1 MAGEA2B MAP2K6 MAPK12 MAPK4 MAPRE2 MAPT MARCHF4 MAST1 MATK MAZ MB21D2 MC4R MCHR1 MCM10 MDGA1 MDGA2 MED12 MEF2C MELK MESP1 MGAT4C MIS18BP1 MKI67 MKRN3 MLLT11 MMD MMP15 MMP9 MN1 MND1 MOAP1 MOB3B MORN3 MOXD1 MPP3 MPPED1 MPPED2 MRFAP1L1 MRI1 MSMO1 MTCL3 MTUS2 MVD MXD3 MYBL2 MYCL MYCN MYO3A MYT1 MZT2B NAT16 NAV3 NCAM2 NCAN NCAPG NCAPH NDC80 NDP NDST3 NDST4 NEDD4L NEGR1 NEIL3 NEK2 NETO1 NEURL1 NEUROD1 NEUROD2 NEUROD4 NEUROD6 NEUROG1 NEUROG2 NEUROG3 NEXMIF NGB NHLH1 NHLH2 NKAIN1 NKAIN2 NKX2-1 NKX2-2 NKX2-3 NKX6-2 NLGN4Y NOL4 NOS2 NOVA1 NOXO1 NPAS1 NPTXR NPY NPY1R NR2E1 NR5A1 NRARP NRG1 NRGN NRN1 NRP2 NRSN1 NRXN1 NRXN3 NSD1 NSG1 NSG2 NT5DC2 NTM NTN4 NTNG1 NTS NTSR1 NUF2 NUTM2F NWD2 NXPH1 NXPH2 NXPH3 NYAP1 NYAP2 OBSCN OIP5 OLA1 OLIG2 OPCML OPRL1 ORC1 OTOF OTP P2RY1 PABPC1L2A PABPC1L2B PACC1 PACSIN1 PAFAH1B3 PAIP2B PAK5 PALM3 PANX2 PAPPA2 PAQR9 PAX5 PBK PCDH10 PCDH17 PCDHB15 PCDHB5 PCDHB6 PCDHGA10 PCDHGA11 PCDHGA12 PCDHGA4 PCDHGA7 PCDHGA8 PCDHGB1 PCDHGB3 PCDHGB4 PCDHGC4 PCP4L1 PCSK1 PCSK2 PDE2A PDE3B PDE4A PDE5A PDE6C PDGFRA PDIA2 PDZD4 PDZRN4 PEG10 PEX5L PGAP1 PGM2L1 PHACTR1 PHF14 PHF19 PHF21B PHLPP1 PHYHIPL PI15 PID1 PIMREG PKIA PKMYT1 PLA2G3 PLCXD2 PLCXD3 PLEKHO1 PLK4 PLPPR1 PLPPR4 PLPPR5 PLXNA4 PMP2 PNMA6A PNMA6F PNOC PNPLA3 POC1A POLQ POU2F2 POU3F3 PPFIA2 PPIP5K2 PPM1K PPP1R16B PRC1 PRDM12 PRKACB PRKAR2B PRKD1 PROKR2 PROSER2 PRR11 PRR36 PRRG3 PRRT4 PRSS56 PSD PSD2 PTCH1 PTER PTGFR PTGIS PTH2 PTPN5 PTPRD PTPRN2 PTPRR PTTG1 QKI RAB11FIP4 RAB15 RAB27B RAB33A RAB3A RAB3C RABGAP1L RAC3 RACGAP1 RAD51 RAD51AP2 RAD54L RALYL RAP1GAP RAP1GAP2 RAPGEF5 RASA4 RASA4B RASGEF1A RASGEF1C RASGRF1 RASGRP1 RAX RCAN2 RCOR2 RELN REM2 RET RFPL2 RFTN1 RGS17 RGS2 RGS7 RGS7BP RHOV RIIAD1 RIMBP2 RIMKLA RIMS1 RIPOR2 RMI1 RMI2 RNF122 RNF130 RNF152 ROBO2 RORB RPA3 RPL28 RPL31 RPL39L RPRM RPS4Y1 RRM2 RS1 RTKN2 RTL1 RTN4R RTP1 RUFY2 RUMY4 RUNX1T1 RUSC1 RXRG SACK1D SALL1 SALL4 SAMD12 SAMD14 SAMD3 SAMSN1 SAPCD2 SBK1 SCARA3 SCG2 SCG3 SCG5 SCGN SCML4 SCN1A SCN3A SCN3B SCN5A SCN9A SCRT2 SCUBE1 SEC11C SEMA3A SEMA3F SEMA4A SEMA7A SEPTIN3 SERHL2 SEZ6 SEZ6L SFRP1 SFRP2 SGCZ SGIP1 SGO1 SGSM1 SH2B2 SH2D3C SH2D7 SH3GL2 SH3GL3 SHB SHD SHF SHH SHISA2 SHISA6 SHISA7 SHISAL1 SHTN1 SIAH3 SIM1 SIRPA SIRT4 SIX3 SLA SLC12A5 SLC12A6 SLC16A7 SLC17A6 SLC17A7 SLC1A1 SLC1A6 SLC22A7 SLC24A2 SLC25A24 SLC2A1 SLC2A6 SLC32A1 SLC38A4 SLC4A10 SLC4A4 SLC4A7 SLC6A1 SLC6A15 SLC6A17 SLC6A6 SLC6A7 SLC8A1 SLC8A2 SLCO1C1 SLCO4A1 SLCO5A1 SLF1 SLITRK1 SLITRK2 SLITRK3 SLITRK6 SMC2 SMIM17 SMIM18 SMIM45 SMPD3 SMTNL1 SNCAIP SNCB SNTG2 SORBS2 SORCS1 SORD SORL1 SOWAHA SOX11 SOX12 SOX14 SOX15 SOX21 SOX3 SOX4 SOX5 SOX6 SP8 SP9 SPAG11A SPAG11B SPAG5 SPDEF SPECC1 SPHKAP SPINT2 SPNS2 SPOCK1 SPOCK3 SPPL2C SPR SPSB4 SPTBN2 SQLE SRC SREBF2 SRMS SRY SST SSTR1 ST18 ST6GAL2 ST6GALNAC5 ST8SIA4 STARD4 STARD6 STC1 STMN1 STMN2 STMN4 STOML3 STX1A STX1B STXBP1 STXBP6 SULT4A1 SUSD4 SVBP SVOP SYCP2L SYN1 SYN3 SYNDIG1L SYNGR3 SYNPR SYP SYT1 SYT10 SYT13 SYT16 SYT4 SYT5 SYT6 SYT7 TAC3 TAFA1 TANC2 TBL1Y TBR1 TCEAL5 TCIM TDRD12 TECTB TENM1 TESMIN TFAP2C TGFA TH THSD4 THSD7B TIFA TIGD3 TIPE1 TLCD3B TLE2 TLE6 TLL1 TM6SF1 TMCC2 TMEFF2 TMEM121B TMEM131L TMEM132B TMEM132C TMEM132D TMEM145 TMEM14A TMEM151B TMEM158 TMEM169 TMEM178A TMEM196 TMEM213 TMEM229B TMEM240 TMEM271 TMEM35A TMEM74 TMEM97 TMOD2 TMPRSS13 TMSB10 TMSB15A TMSB4Y TMTC4 TNFRSF13C TNFSF9 TNNT1 TNR TOP2A TOX TOX2 TP53I11 TPPP TPX2 TRH TRHDE TRIB2 TRIM16 TRIM48 TRIM49B TRIM71 TROAP TSPAN13 TSPAN2 TSPOAP1 TTC9B TTK TTYH1 TUBB2A TUBB2B TUBB4A UBASH3B UBE2C UBE2N UBE2QL1 UBE2T UBL4A UCP2 UNC13C UNC5D UNC79 UNCX UQCRB UQCRHL USP44 USP49 USP9Y UTY VASH1 VASH2 VAX1 VCAM1 VEPH1 VIP VIPR1 VSNL1 VSTM2A VSTM2B VSX2 VWC2 WDHD1 WDR76 WDR86 WIPF3 WNT7A WNT7B WNT8A WNT8B XKR7 XYLT1 YDJC YPEL1 ZBTB8B ZDHHC11 ZDHHC11B ZFP1 ZFP69B ZFY ZHX3 ZNF138 ZNF253 ZNF285 ZNF296 ZNF300 ZNF354C ZNF367 ZNF37A ZNF429 ZNF433 ZNF44 ZNF440 ZNF441 ZNF442 ZNF443 ZNF467 ZNF486 ZNF491 ZNF506 ZNF528 ZNF529 ZNF534 ZNF560 ZNF562 ZNF563 ZNF57 ZNF572 ZNF582 ZNF585A ZNF585B ZNF594 ZNF626 ZNF649 ZNF677 ZNF680 ZNF682 ZNF69 ZNF697 ZNF700 ZNF717 ZNF730 ZNF732 ZNF736 ZNF737 ZNF763 ZNF77 ZNF804A ZNF804B ZNF829 ZNF841 ZNF844 ZNF879 ZNF880 ZNF883 ZNF90 ZNF93 ZNF98 ZNRF4 ZPLD1 ZSCAN1 ZSCAN18 ZSWIM5

Column: NIHMS1529754-supplement-1529754_Tab_S2.xlsx-upregulated_in_ATF4OE_txt-Unnamed_1
Caption: used and a fold change threshold was set at log2 (fold change) > ±1 (**Supplementary Table 2**)
Genes (1290): A2M AADAT ABCA5 ABLIM3 ABRACL ACAT2 ACBD7 ACCS ACKR3 ACTC1 ACTL6B ACTN2 ACVR2A ACVR2B ADAM22 ADAP1 ADARB2 ADCY1 ADCY5 ADGRA1 ADGRB1 ADGRB3 ADGRV1 ADORA1 ADRA1A ADRA1B ADRA2A ADRA2C AFF2 AGAP2 AHRR AIF1L AKAP5 AKR1C1 AKR1C2 AKR1C3 ALDOC ALK AMBN AMER2 AMER3 AMIGO2 ANK3 ANKRD13B ANKRD20A1 ANKRD34B ANKRD36B ANKRD36C ANKRD45 ANKRD55 ANLN APBA1 ARAP3 ARC ARG2 ARHGAP11A ARHGAP11B ARHGAP33 ARHGAP36 ARHGDIG ARK2C ARL3 ARRB1 ARX ASCL1 ASF1B ASIC1 ASPHD1 ASPM ASTN1 ATCAY ATP1B3 ATP2B3 ATP6V0A4 ATP8A2 ATRNL1 AURKA AURKB AVPR1B B3GALT2 B3GALT4 B3GAT1 B3GAT2 B4GALNT1 BCHE BCL11A BCL11B BCL2L1 BEGAIN BEND4 BEND5 BHLHE22 BHLHE23 BICD1 BICDL1 BLM BMP3 BORA BRINP1 BRINP2 BRINP3 BRS3 BTBD8 BTF3L4 BUB1 BUB1B BZW2 C11orf87 C11orf96 C15orf61 C18orf54 C19orf73 C1QL2 C1QL3 C1orf216 C2CD4C C2orf72 C2orf80 C4orf50 C9orf72 CA10 CACNA1B CACNA1I CACNA2D3 CACNG1 CACNG5 CADM1 CADM2 CALB1 CALB2 CALN1 CALY CAMK1G CAMK2A CAMK2N1 CAMK4 CAMKV CAPN14 CAPN6 CARHSP1 CARMIL2 CASQ1 CASTOR2 CAT CBFA2T3 CBLN2 CBX8 CCDC152 CCDC184 CCDC71L CCDC85A CCKAR CCKBR CCNA1 CCNA2 CCNB1 CCNB2 CCND2 CCSAP CCSER1 CD200 CD82 CDC20 CDC25A CDC25C CDC42 CDC45 CDC7 CDCA2 CDCA5 CDCA7 CDCA7L CDCA8 CDH22 CDH7 CDHR1 CDHR2 CDK1 CDK5R1 CDK5R2 CDKN2C CDKN2D CDT1 CDYL2 CEBPZOS CELF3 CELF4 CELF5 CELF6 CELSR3 CEND1 CENPE CENPF CENPH CENPN CENPV CEP55 CEP85 CFAP91 CFC1B CFD CGREF1 CHGB CHL1 CHN1 CHRM1 CHRM2 CHRNA4 CHRNB2 CHST1 CHST8 CIBAR2 CKAP2L CKB CKMT1A CKMT1B CKS2 CLMP CLVS2 CNGB1 CNPY1 CNTNAP2 CNTNAP5 COMMD6 COMTD1 CORO1A CORO2A CPEB3 CPLX1 CPLX2 CPNE7 CREB5 CREG2 CRH CRHR1 CRYGA CSAG2 CSAG3 CSMD1 CSMD3 CTSF CTTNBP2 CYGB CYP4X1 CYSLTR2 DAB1 DAO DCLK3 DDX3Y DEPDC1 DEPDC1B DERL3 DHCR24 DHCR7 DIRAS1 DIRAS2 DIRAS3 DISP2 DIXDC1 DLG2 DLGAP1 DLGAP2 DLGAP3 DLGAP5 DLK1 DLX1 DLX2 DLX5 DLX6 DMRTA2 DMRTC1 DMTN DNAH2 DNAH9 DNAI1 DNAJC12 DNAJC6 DNER DNM1 DNM3 DOC2B DOK4 DOLPP1 DPF1 DPYD DSCAML1 DTL DTNBP1 DTX1 DUSP2 DUSP4 DUSP8 DUSP9 DYDC2 DYNC1I1 E2F1 E2F2 E2F8 ECEL1 ECT2 EEPD1 EFNA1 EFNA3 EGF EGR3 EIF1AY ELAPOR1 ELAVL2 ELAVL3 ELAVL4 ELFN2 ELMOD1 ELOVL2 ELOVL6 EMX1 EMX2 EOMES EPHA5 EPHA8 EPS8L1 EPX ERC2 ETFB ETV1 EXOSC5 F3 FAAH2 FABP5 FABP7 FADS1 FAIM2 FAM107B FAM110A FAM111B FAM131B FAM131C FAM13C FAM149A FAM163B FAM181B FAM219A FAM222A FAM241B FAM78B FAM81A FAXC FBLN1 FBN3 FBXL16 FBXO41 FBXO48 FDFT1 FEZF1 FEZF2 FGD3 FGF14 FGF19 FGF23 FGF3 FGF9 FGFBP3 FGFR3 FIGN FLG FLT4 FNDC11 FNDC9 FOXD2 FOXG1 FOXM1 FOXN4 FOXO6 FOXP2 FPGT-TNNI3K FRAT1 FRMD4B FRY FSD1L FUT9 FXYD2 FXYD6 FXYD7 FZD8 FZD9 G0S2 GABBR2 GABRA1 GABRA2 GABRA3 GABRA4 GABRA5 GABRB1 GABRB2 GABRG1 GABRG2 GAD1 GAD2 GAL3ST4 GALNT13 GALNT9 GALNTL6 GCK GDAP1L1 GDF9 GDPD1 GFY GHRH GJD2 GLCCI1 GLRA3 GLYATL1 GLYATL2 GMIP GNAO1 GNG3 GNG4 GNG8 GNRH1 GNRHR GOLGA7B GPC1 GPC2 GPC5 GPM6A GPR12 GPR137C GPR21 GPR22 GPR26 GPR39 GPR45 GPR50 GPR85 GPR88 GPRIN1 GPRIN2 GPSM1 GRB14 GREM2 GRIA1 GRIA2 GRIA3 GRID1 GRIK1 GRIK2 GRIK3 GRIN1 GRIN2B GRIN2D GRIN3A GRIP2 GRK3 GRK5 GRM2 GRM4 GRM5 GRP GSTM3 GSTT1 GSX2 GTSE1 H1-10 H1-2 H2AJ H2BC21 H2BC5 HAPLN2 HAS2 HASPIN HBQ1 HCN1 HCN2 HCN3 HCN4 HCRTR2 HDAC9 HDGFL3 HECW1 HERC3 HES4 HES5 HES7 HGFAC HHIPL1 HIP1R HJURP HMGA1 HMGA2 HMGB2 HMGCR HMGCS1 HMSD HMX2 HMX3 HNF1B HNRNPR HPCA HPCAL4 HPGD HRH3 HS6ST2 HS6ST3 HSBP1L1 HSD11B1L HTR2A ID4 IDI1 IGDCC3 IGSF21 IGSF9 IL1RAPL2 IL33 INA INPP5J INSIG1 INSM2 INSRR INSYN1 IPCEF1 IQGAP3 ISL1 ISLR2 ITGBL1 JAG2 JAKMIP1 JAKMIP3 JPH1 JPT1 KANK4 KCNA1 KCNA3 KCNA4 KCNA5 KCNAB1 KCNAB2 KCNAB3 KCNB2 KCNC1 KCNC2 KCND2 KCNF1 KCNH3 KCNH4 KCNH5 KCNH7 KCNIP1 KCNIP4 KCNJ10 KCNJ3 KCNJ9 KCNK2 KCNK9 KCNMB2 KCNN1 KCNQ2 KCNQ3 KCNV1 KCTD8 KDM5D KDR KEL KHDC3L KHDRBS3 KIAA0319 KIF11 KIF14 KIF17 KIF18A KIF18B KIF20A KIF21B KIF23 KIF26A KIF2C KIF3A KIF3C KIF4A KIF4B KIFC1 KIT KLHL1 KLHL10 KLHL2 KLHL35 KLHL7 KRTAP5-1 KSR2 L1CAM LAMB3 LBH LCOR LCORL LDLR LEF1 LENG9 LGI2 LHFPL3 LHFPL4 LHX1 LHX2 LHX5 LHX6 LHX8 LHX9 LIMD2 LIN28B LIN9 LINGO3 LIPG LIX1 LMNB1 LMO1 LMO2 LMO3 LMO4 LMTK3 LRP2 LRRC10B LRRC20 LRRC26 LRRC3B LRRC49 LRRC61 LRRC7 LRRCC1 LRRTM2 LRRTM3 LRTM2 LSAMP LST1 LTBP4 LUZP2 LYPD3 LZTS1 MAD2L1 MAGEA2 MAGEA2B MAP2K6 MAPK12 MAPK4 MAPRE2 MAPT MAST1 MATK MAZ MB21D2 MC4R MCHR1 MCM10 MDGA1 MDGA2 MED12 MEF2C MELK MESP1 MGAT4C MIS18BP1 MKI67 MKRN3 MLLT11 MMD MMP15 MMP9 MN1 MND1 MOAP1 MOB3B MORN3 MOXD1 MPP3 MPPED1 MPPED2 MRFAP1L1 MRI1 MSMO1 MTCL3 MTUS2 MVD MXD3 MYBL2 MYCL MYCN MYO3A MYT1 MZT2B NAT16 NAV3 NCAM2 NCAN NCAPG NCAPH NDC80 NDP NDST3 NDST4 NEDD4L NEGR1 NEIL3 NEK2 NETO1 NEURL1 NEUROD1 NEUROD2 NEUROD4 NEUROD6 NEUROG1 NEUROG2 NEUROG3 NEXMIF NGB NHLH1 NHLH2 NKAIN1 NKAIN2 NKX2-1 NKX2-2 NKX2-3 NKX6-2 NLGN4Y NOL4 NOS2 NOVA1 NOXO1 NPAS1 NPTXR NPY NPY1R NR2E1 NR5A1 NRARP NRG1 NRGN NRN1 NRP2 NRSN1 NRXN1 NRXN3 NSD1 NSG1 NSG2 NT5DC2 NTM NTN4 NTNG1 NTS NTSR1 NUF2 NUTM2F NWD2 NXPH1 NXPH2 NXPH3 NYAP1 NYAP2 OBSCN OIP5 OLA1 OLIG2 OPCML OPRL1 ORC1 OTOF OTP P2RY1 PABPC1L2A PABPC1L2B PACC1 PACSIN1 PAFAH1B3 PAIP2B PAK5 PAK6 PALM3 PANX2 PAPPA2 PAQR9 PAX5 PBK PCDH10 PCDH17 PCDHB15 PCDHB5 PCDHB6 PCDHGA10 PCDHGA11 PCDHGA12 PCDHGA4 PCDHGA7 PCDHGA8 PCDHGB1 PCDHGB3 PCDHGB4 PCDHGC4 PCP4L1 PCSK1 PCSK2 PDE2A PDE3B PDE4A PDE5A PDE6C PDGFRA PDIA2 PDZD4 PDZRN4 PEG10 PEX5L PGAP1 PGM2L1 PHACTR1 PHF14 PHF19 PHF21B PHLPP1 PHYHIPL PI15 PID1 PIMREG PKIA PKMYT1 PLA2G3 PLCXD2 PLCXD3 PLEKHO1 PLK4 PLPPR1 PLPPR4 PLPPR5 PLXNA4 PMP2 PNMA6A PNOC PNPLA3 POC1A POLQ POU2F2 POU3F3 PPFIA2 PPIP5K2 PPM1K PPP1R16B PRC1 PRDM12 PRKACB PRKAR2B PRKD1 PROKR2 PROSER2 PRR11 PRRG3 PRRT4 PRSS56 PSD PSD2 PTCH1 PTER PTGFR PTGIS PTH2 PTPN5 PTPRD PTPRN2 PTPRR PTTG1 QKI RAB11FIP4 RAB15 RAB27B RAB33A RAB3A RAB3C RABGAP1L RAC3 RACGAP1 RAD51 RAD51AP2 RAD54L RALYL RAP1GAP RAP1GAP2 RAPGEF5 RASA4 RASA4B RASGEF1A RASGEF1C RASGRF1 RASGRP1 RAX RCAN2 RCOR2 RDM1 RELN REM2 RET RFPL2 RFTN1 RGS17 RGS2 RGS7 RGS7BP RHOV RIIAD1 RIMBP2 RIMKLA RIMS1 RIPOR2 RMI1 RMI2 RNF122 RNF130 RNF152 ROBO2 RORB RPA3 RPL28 RPL31 RPL39L RPRM RPS4Y1 RPS4Y2 RRM2 RS1 RTKN2 RTL1 RTN4R RTP1 RUFY2 RUMY3 RUMY4 RUNX1T1 RUSC1 RXRG SACK1D SALL1 SALL4 SAMD12 SAMD14 SAMD3 SAMSN1 SAPCD2 SBK1 SCARA3 SCG2 SCG3 SCG5 SCGN SCML4 SCN1A SCN3A SCN3B SCN5A SCN9A SCRT1 SCRT2 SCUBE1 SEC11C SEMA3A SEMA3F SEMA4A SEMA7A SERHL2 SEZ6 SEZ6L SFRP1 SFRP2 SGCZ SGIP1 SGO1 SGSM1 SH2B2 SH2D3C SH2D7 SH3GL2 SH3GL3 SHB SHD SHF SHH SHISA2 SHISA6 SHISA7 SHISAL1 SHTN1 SIAH3 SIM1 SIRPA SIRT4 SIX3 SLA SLC12A5 SLC12A6 SLC16A7 SLC17A6 SLC17A7 SLC1A1 SLC1A6 SLC22A7 SLC24A2 SLC25A24 SLC2A1 SLC2A6 SLC32A1 SLC38A4 SLC4A10 SLC4A4 SLC4A7 SLC6A1 SLC6A15 SLC6A17 SLC6A6 SLC6A7 SLC8A1 SLC8A2 SLCO1C1 SLCO4A1 SLCO5A1 SLF1 SLITRK1 SLITRK2 SLITRK3 SLITRK6 SMC2 SMIM17 SMIM18 SMIM45 SMPD3 SMTNL1 SNCAIP SNCB SNTG2 SORBS2 SORCS1 SORD SORL1 SOWAHA SOX11 SOX12 SOX14 SOX15 SOX21 SOX3 SOX4 SOX5 SOX6 SP8 SP9 SPAG11A SPAG11B SPAG5 SPDEF SPECC1 SPHKAP SPINT2 SPNS2 SPOCK1 SPOCK3 SPPL2C SPR SPSB4 SPTBN2 SQLE SRC SRCIN1 SREBF2 SRMS SRY SST SSTR1 ST18 ST6GAL2 ST6GALNAC5 ST8SIA4 STARD4 STARD6 STC1 STMN1 STMN2 STMN4 STOML3 STX1A STX1B STXBP1 STXBP6 SULT4A1 SUSD4 SVBP SVOP SYCP2L SYN1 SYN3 SYNDIG1L SYNGR3 SYNPR SYP SYT1 SYT10 SYT13 SYT16 SYT4 SYT5 SYT6 SYT7 TAC3 TAFA1 TANC2 TBL1Y TBR1 TCEAL5 TCIM TDRD12 TECTB TENM1 TESMIN TFAP2C TGFA TH THSD4 THSD7B TIFA TIGD3 TIPE1 TLCD3B TLE2 TLE6 TLL1 TM6SF1 TMCC2 TMEFF2 TMEM121B TMEM131L TMEM132B TMEM132C TMEM132D TMEM145 TMEM14A TMEM151B TMEM158 TMEM169 TMEM178A TMEM196 TMEM213 TMEM229B TMEM240 TMEM35A TMEM74 TMEM97 TMOD2 TMPRSS13 TMSB10 TMSB15A TMSB4Y TMTC4 TNFRSF13C TNFSF9 TNNT1 TNR TOP2A TOX TOX2 TP53I11 TPPP TPX2 TRH TRHDE TRIB2 TRIM16 TRIM48 TRIM49B TRIM71 TROAP TSPAN13 TSPAN2 TSPOAP1 TTC9B TTK TTYH1 TUBB2A TUBB2B TUBB4A TXNIP UBASH3B UBE2C UBE2N UBE2QL1 UBE2T UBL4A UCP2 UNC13C UNC5D UNC79 UNCX UQCRB USP44 USP49 USP9Y UTY VASH1 VASH2 VAX1 VCAM1 VEPH1 VIP VIPR1 VSNL1 VSTM2A VSTM2B VSX2 VWC2 WDHD1 WDR76 WDR86 WIPF3 WNT7A WNT7B WNT8A WNT8B XKR7 XYLT1 YDJC YPEL1 ZBTB8B ZDHHC11 ZDHHC11B ZFP1 ZFP69B ZFY ZHX3 ZNF138 ZNF229 ZNF253 ZNF285 ZNF296 ZNF300 ZNF354C ZNF367 ZNF37A ZNF429 ZNF433 ZNF44 ZNF440 ZNF441 ZNF442 ZNF443 ZNF467 ZNF486 ZNF491 ZNF506 ZNF528 ZNF529 ZNF534 ZNF560 ZNF562 ZNF563 ZNF57 ZNF572 ZNF582 ZNF585A ZNF585B ZNF594 ZNF626 ZNF649 ZNF677 ZNF680 ZNF682 ZNF69 ZNF697 ZNF700 ZNF717 ZNF730 ZNF732 ZNF736 ZNF737 ZNF763 ZNF77 ZNF804A ZNF804B ZNF829 ZNF841 ZNF844 ZNF879 ZNF880 ZNF883 ZNF90 ZNF93 ZNF98 ZNRF4 ZPLD1 ZSCAN1 ZSCAN18 ZSWIM5

Column: NIHMS1529754-supplement-1529754_Tab_S2.xlsx-downregulated_in_ATF4OE-RNA-seq_of_C3_ATF4_OE_and_C3_neurons
Caption: used and a fold change threshold was set at log2 (fold change) > ±1 (**Supplementary Table 2**)
Genes (1421): ABCA1 ABCA8 ABHD11 ABLIM1 ABTB1 ABTB3 ACADVL ACE2 ACOT1 ACOX2 ACP6 ACSF2 ACSS1 ACSS3 ACTA2 ACTN1 ACVRL1 ADA2 ADAM12 ADAM19 ADAM33 ADAMTS1 ADAMTS12 ADAMTS14 ADAMTS15 ADAMTS16 ADAMTS18 ADAMTS8 ADAMTS9 ADCY8 ADCYAP1R1 ADGRA2 ADGRG2 ADORA2B ADPRH ADRB2 AEBP1 AFAP1L2 AFF1 AFF3 AGA AGPAT2 AGPAT3 AGT AHNAK AJAP1 AJUBA AK4 AKAP19 ALDH1A1 ALDH1A2 ALDH1L1 ALG2 ALKAL1 ALOX15 ALOX5 ALOXE3 ALPK2 ALX4 AMOT AMZ2 ANGPT1 ANGPTL2 ANKRD1 ANKRD29 ANO2 ANTXR2 ANXA1 ANXA11 ANXA2R ANXA3 APCDD1 APCDD1L APLNR APOBEC3B APOE APOL2 APOL6 AQP1 AQP4 AQP5 AR ARAP1 ARAP2 ARHGAP24 ARHGAP26 ARHGAP29 ARHGAP31 ARHGAP42 ARHGEF1 ARHGEF17 ARHGEF3 ARHGEF37 ARHGEF5 ARHGEF6 ARL4A ARMC3 ARMCX5 ARPC3 ARSD ARSI ASPDH ASPN ASS1 ASTE1 ASXL2 ATF3 ATL3 ATOH1 ATOH8 ATP11C ATP13A5 ATP1A2 ATP2B1 ATP6V1C2 ATP8B1 AXIN2 B3GALNT1 B3GALT5 B3GLCT B3GNT9 B4GALT1 BAALC BACE2 BAG3 BAIAP3 BAMBI BARHL1 BATF3 BBOX1 BCAR3 BCO1 BEST4 BEX5 BHLHE40 BHLHE41 BMAL1 BMP1 BMP2 BMP4 BMP5 BMP6 BNC1 BNC2 BOC BTC C10orf105 C10orf62 C19orf38 C19orf81 C1QL1 C1QL4 C1R C22orf31 C2CD2 C3orf70 C4A C4B C5orf46 C6orf118 C7orf57 CA14 CA4 CABS1 CACHD1 CADPS2 CALCB CALHM5 CAPN3 CARD10 CAST CASZ1 CAV1 CAV2 CAVIN1 CAVIN2 CBLN1 CBLN3 CCBE1 CCDC102A CCDC125 CCDC146 CCDC154 CCDC160 CCDC170 CCDC190 CCDC3 CCDC60 CCDC80 CCIN CCL25 CCN1 CCN2 CCN3 CCR1 CCS CD109 CD2 CD248 CD36 CD38 CD4 CD44 CD9 CD93 CDC42BPG CDC42EP1 CDC42EP5 CDH13 CDH6 CDHR3 CDK16 CDKN2B CDON CEBPB CEBPD CENPVL3 CEP192 CEP85L CER1 CERCAM CES3 CFAP43 CFAP47 CFAP70 CFI CFLAR CGNL1 CHAD CHCHD2 CHD1L CHM CHRFAM7A CHRNA10 CHST13 CHST15 CIMAP1B CIMIP5 CLCF1 CLDN1 CLDN3 CLDN9 CLEC11A CLEC18A CLEC18B CLEC2A CLEC2D CLIC2 CLIC6 CLMN CLSTN2 CLYBL CMYA5 CNFN CNKSR3 CNN1 CNTN2 CNTNAP3 COBL COBLL1 COG4 COL12A1 COL14A1 COL16A1 COL17A1 COL18A1 COL1A1 COL1A2 COL21A1 COL22A1 COL23A1 COL27A1 COL2A1 COL3A1 COL4A4 COL4A5 COL4A6 COL5A1 COL5A2 COL5A3 COL6A1 COL6A2 COL6A3 COL8A1 COL8A2 COL9A1 COL9A2 COLEC12 COLGALT2 COMT COPZ2 CP CPA4 CPAMD8 CPEB1 CPNE9 CPS1 CPT1A CPVL CPXM2 CRABP2 CRACDL CREB3L1 CREB3L2 CRISPLD2 CRYAB CRYBB3 CRYZ CSF1 CSNK1D CSPG4 CSRNP1 CTBS CTF1 CTNNA3 CTPS2 CTSA CTSH CTSL CTSO CTXND1 CUBN CXCL12 CXCL14 CXCL2 CXCL3 CXCL5 CXCL6 CYBRD1 CYP1B1 CYP24A1 CYP2E1 CYP39A1 CYS1 DAB2 DACH2 DACT2 DAPL1 DCDC2B DCN DCT DDB2 DDIT4L DDO DDR2 DDX56 DDX60 DDX60L DECR1 DEF6 DENND2B DHRS4 DIAPH2 DIPK1C DISP1 DKK1 DKK2 DLC1 DLEC1 DMD DMGDH DMKN DMRT3 DNAH5 DNAI3 DNAJB2 DNAJC15 DNAJC22 DNAJC3 DNPEP DOCK10 DOK7 DRC1 DRC11 DRC4 DRD1 DRD2 DRGX DSC2 DSP DTX3L DUSP5 DYNLT5 ECHDC2 ECM2 EDA EDA2R EDAR EDN1 EDN3 EDNRA EDNRB EFHC2 EFHD1 EGFL6 EGFR EGLN3 EHD2 EHD4 ELF4 ELK3 ELN EMC10 EMILIN1 EMP1 EMP2 EMP3 ENO3 ENOSF1 ENPEP ENPP2 EOGT EPAS1 EPB41L3 EPHA7 EPHX2 ERAP1 ERAP2 ERICH2 ERN1 ESPN EVA1A EVC EYA2 EYA4 F5 F8 FAM110C FAM110D FAM111A FAM114A1 FAM117A FAM135B FAM163A FAM167A FAM174B FAM180B FAM20A FAM43A FAM89A FAM90A1 FAP FAS FAT1 FBLN2 FBLN5 FBN1 FBN2 FBXO2 FCGRT FECH FER1L6 FGF1 FGF17 FGF18 FHIP1A FHL5 FIBIN FICD FLNB FLNC FLT1 FLVCR2 FMO1 FMO4 FMOD FN1 FNDC1 FNDC7 FOLR1 FOSL1 FOSL2 FOXA1 FOXA2 FOXB1 FOXC1 FOXC2 FOXD4L4 FOXD4L5 FOXF1 FOXF2 FOXJ1 FOXL2 FOXO1 FOXS1 FRAS1 FREM1 FREM2 FRMD6 FRMPD3 FRMPD4 FRZB FUCA2 FYB2 FZD6 GABRE GABRR2 GAL3ST2 GALNT12 GALNT3 GALNT5 GASK1A GASK1B GATA6 GATM GBP1 GBX2 GCFC2 GCNT4 GDF7 GDNF GDPD2 GEMIN8 GFAP GFRA2 GGACT GGT5 GGTA1 GHDC GHR GHRHR GJA1 GJD3 GLI1 GLIPR1 GLT8D2 GMPPB GMPR GNG11 GNG12 GOLGA8A GOLGA8B GOLGA8F GOLGA8H GOLGA8J GOLGA8K GOLGA8M GOLGA8N GOLGA8O GOLGA8Q GOLGA8R GOLGA8S GOLGA8T GPC3 GPD2 GPNMB GPR35 GPR87 GPRASP1 GPX7 GREB1L GREM1 GRID2 GRIN2A GRIN2C GRM1 GRM8 GRPR GRTP1 GSN GSTM2 GSTM4 GUCY2F GXYLT2 GYG1 GYG2 GYPC H4C8 HACD4 HADHB HDAC8 HEG1 HEPH HEPHL1 HERC5 HGF HLA-A HLA-B HLA-DRA HMCN1 HMCN2 HMOX1 HMX1 HNMT HOGA1 HOXA2 HOXA3 HOXA5 HOXA6 HOXA7 HOXB2 HOXB3 HOXB4 HOXB5 HOXB6 HOXB8 HOXB9 HOXD3 HOXD4 HPX HRH1 HS3ST1 HS3ST3A1 HS3ST4 HSD11B2 HSD17B2 HSPA1L HSPB8 HTR2C HTRA1 HYAL4 IBSP ICAM1 ICOSLG ID3 IFI35 IFIH1 IFIT1B IFIT2 IFIT3 IFITM10 IFITM2 IFITM3 IFTAP IGDCC4 IGFBP3 IGFBP7 IGSF1 IGSF5 IL13RA1 IL17B IL17RA IL1A IL2RB IL32 IL34 IL4R IL6R IL6ST ILDR2 IMPG2 INHBA INHBB INHBE INPP4B INSYN2B IPO4 IQSEC2 IRAG1 IRF4 IRS4 IRX1 IRX2 IRX3 IRX5 IRX6 ISG20 ISLR ITGA11 ITGA5 ITGA7 ITGA9 ITGB3 ITGB4 ITPKB ITPR1 ITPR2 ITPRIPL2 JADE3 JAM2 JCAD JHY JOSD2 JPH2 KATNAL2 KAZALD1 KCNG2 KCNIP3 KCNJ2 KCNJ4 KCNK13 KCNK15 KCNK6 KCNMB1 KCNQ1 KCNQ4 KCTD14 KDM6A KIAA1217 KIAA1614 KIAA1671 KIF26B KIRREL2 KL KLF2 KLF5 KLHDC7B KLHL4 KLRF2 KLRG2 KREMEN1 KRT18 KRTAP2-3 LAMA3 LAMA4 LAMB1 LAMB2 LAMC1 LAMP3 LASP1NB LBX1 LCN9 LDHD LDLRAD4 LDLRAP1 LGALS1 LGI1 LGR4 LHFPL1 LHFPL2 LIF LIMS2 LIPT2 LMCD1 LMOD1 LMX1A LMX1B LONRF3 LPAR3 LPCAT2 LRATD2 LRBA LRIG3 LRP10 LRP1B LRRC2 LRRC27 LRRC4B LRRC9 LSMEM1 LSMEM2 LSR LTBP3 LUM LXN LYN LYNX1 MAB21L2 MAFA MAL MALRD1 MAMLD1 MAN1A1 MAN2A1 MAN2C1 MAOB MAP10 MAP1LC3C MAP3K5 MAP3K8 MAP7 MAP7D3 MARCHF3 MARVELD1 MATN2 MBNL3 MC5R MCTP2 MECOM MEGF10 MEGF11 MEGF6 MEOX1 MET METTL24 MFAP2 MFAP4 MGAM MGAM2 MGP MGST2 MICAL2 MID2 MKX MMP14 MMP2 MMP23B MMP25 MMRN1 MOB3C MOS MOSPD2 MOV10 MRPL36 MRRF MS4A6E MS4A8 MSC MSN MSRB3 MSX1 MSX2 MTARC2 MTG1 MTHFS MTM1 MTMR1 MTMR11 MUC20 MUC4 MXRA5 MXRA8 MYBPC1 MYH15 MYH9 MYL12A MYL5 MYL9 MYLIP MYO1E MYO5B MYO5C MYO7A MYOF NAT8 NAV2 NCKAP5 NDNF NEBL NEFH NEK11 NEK8 NEXN NFATC1 NFATC2 NFIA NFIC NFIX NGEF NGF NHS NHSL2 NIBAN1 NID1 NID2 NKD1 NKPD1 NKX2-5 NKX3-2 NKX6-1 NLRC5 NLRP2 NLRP7 NME8 NMI NMRAL1 NMRK2 NOD1 NPIPB15 NPPA NPPB NPPC NPR3 NQO1 NR0B1 NR3C1 NRAP NT5E NTF3 NTMT2 NTN5 NUPR1 NXT2 OASL OCA2 ODAD2 OGN OLFML1 OLFML2A OLFML2B OLIG3 OR52N4 OSBPL10 OSBPL3 OSMR OSTN OXCT2 P3H2 P4HA2 PABPC4L PABPC5 PACSIN3 PALD1 PALLD PAMR1 PAPLN PAPSS2 PARM1 PARP10 PARP12 PARP14 PARP9 PAX3 PAX7 PAX8 PBXIP1 PCARE PCBP3 PCDH18 PCDH8 PCDHA11 PCDHGA3 PCDHGB6 PCP4 PCSK5 PDE1C PDGFA PDGFB PDGFD PDIA5 PDK3 PDK4 PDLIM3 PDPN PDZK1 PEAK1 PEAR1 PERP PGA5 PGCKA1 PGM5 PGPEP1 PHACTR2 PHEX PHKA2 PHKG1 PHLDA2 PHOX2B PHYKPL PIEZO1 PIEZO2 PIGA PIPOX PIRT PITX1 PITX2 PKHD1L1 PLA2R1 PLAAT2 PLAAT3 PLAAT4 PLAC9 PLAU PLB1 PLCD4 PLCG2 PLD1 PLD2 PLD6 PLEC PLEK PLEKHA4 PLEKHF1 PLEKHG1 PLEKHG6 PLGLB2 PLK5 PLOD1 PLSCR1 PLSCR4 PLXDC1 PLXDC2 PMCH PMP22 PNPLA4 PODN PODNL1 POLL PON2 POSTN POTEF POU2AF3 POU4F1 PPARGC1A PPFIBP2 PPIC PPL PPP1R14A PPP1R14C PPP1R1B PPP1R1C PPP1R3B PPP1R3C PPP1R3G PPP4R4 PRDM13 PRDM5 PREX1 PRICKLE2 PRIMA1 PRKG1 PRND PROCR PROS1 PRPH PRPS2 PRR18 PRRX1 PRRX2 PRTFDC1 PRTG PRX PSEN2 PSMD5 PTF1A PTGDS PTGER2 PTGS1 PTK2B PTPN14 PTPRCAP PWWP3B PXN PYROXD2 QPRT QTGAL RAB11FIP1 RAB20 RAB32 RAB36 RAB3IL1 RAB40A RAB40AL RAET1G RAET1L RAI2 RAPGEF3 RARB RARG RASEF RASGRF2 RASSF10 RASSF3 RASSF9 RBM47 RBMS1 RBP1 RCN3 RD3 RDH10 RERG REST RETREG1 RETSAT RFTN2 RFX4 RGPD1 RGPD2 RGS11 RGS3 RHBDF1 RHOC RHOD RHOU RIGI RIN3 RIOX2 RIPK4 RIPPLY1 RIPPLY3 RMDN2 RNASE1 RNF181 RNF217 RNF43 RNLS ROBO3 ROR1 ROR2 RPF2 RPGR RPS6KA3 RRAD RRBP1 RREB1 RSPH4A RSPO1 RSPO2 RSPO3 RTKN RTL5 RUBCNL RUNX2 RUSF1 RYR1 S100A11 S100A13 S100A16 S100A6 S100B S1PR5 SACK1E SACK1G SAMD11 SAMD15 SAMD9 SAMD9L SAPCD1 SARDH SASH1 SCARF2 SCART1 SCN1B SCUBE2 SDC2 SDSL SEC14L2 SEC14L6 SELENBP1 SELENOS SELENOV SEMA3B SEMA3C SEMA6D SERPINB6 SERPINE1 SERPINH1 SERPINI2 SESN3 SFRP4 SGMS2 SGPP2 SH3BGR SH3D19 SH3RF2 SHANK1 SHE SHISA4 SHROOM1 SHROOM4 SIX5 SKAP2 SKOR1 SLC12A1 SLC15A2 SLC17A8 SLC18A1 SLC20A2 SLC22A3 SLC22A4 SLC25A35 SLC25A43 SLC25A48 SLC27A6 SLC30A8 SLC34A3 SLC38A11 SLC39A12 SLC4A11 SLC4A5 SLC5A12 SLC5A2 SLC5A9 SLC7A6 SLC7A8 SLC9A7 SLCO1A2 SLFN5 SLIT2 SLIT3 SLITRK4 SLX1A SMAD3 SMAD6 SMAD7 SMCO3 SMIM10 SMOC1 SMOC2 SNAI1 SNED1 SNTA1 SNTB1 SNX17 SOCS2 SOCS3 SOD3 SOST SOX13 SOX17 SP110 SPAG1 SPARCL1 SPATA18 SPATA6 SPEF2 SPHK1 SPRN SPSB1 SPTLC3 SQOR SRPX SRPX2 SSC5D ST6GALNAC3 STAT6 STBD1 STC2 STEAP3 STING1 STK33 STK36 STOM STRIP2 STS STUM STX11 STX4 SULF1 SULT1C2 SULT1C4 SUPT4H1 SUSD5 SV2C SWAP70 SYNC SYNDIG1 SYNJ2 SYNPO SYNPO2 SYPL2 SYT17 SYT2 SYT3 SYT9 SYTL4 SYTL5 TAB3 TAGLN TANC1 TAP1 TBX1 TBX15 TBX2 TBX5 TC2N TCEA3 TCEAL4 TCF12 TCF24 TCF7L1 TDRD10 TEAD3 TENM2 TENT5A TENT5B TENT5C TEX22 TFAP2A TFAP2B TFCP2L1 TFPI2 TGFB1I1 TGFB2 TGFB3 TGFBI TGFBR2 THBD THBS1 THBS2 THEMIS THNSL2 TICAM1 TIMP3 TJP1 TKTL1 TLCD2 TLN1 TLR3 TLX3 TM4SF1 TM4SF18 TMCC3 TMEM119 TMEM121 TMEM163 TMEM164 TMEM176B TMEM204 TMEM214 TMEM217 TMEM221 TMEM234 TMEM255A TMEM51 TMEM63A TMEM72 TMIE TMOD1 TMT1B TMTC1 TNFAIP2 TNFRSF10A TNFRSF10C TNFRSF10D TNFRSF11A TNFRSF11B TNFRSF12A TNFRSF1A TNFRSF21 TNK1 TNMD TNNC1 TNS3 TOM1 TOR1AIP1 TP53I13 TPBG TPCN1 TPD52L1 TPM2 TPPP3 TPST2 TRABD2B TRAM2 TRIM21 TRIM22 TRIM25 TRIM38 TRIM5 TRIM50 TRIM56 TRIM66 TRIM67 TRNP1 TRPA1 TRPC4 TRPC5OS TRPM3 TSHR TSHZ3 TSPYL5 TTN TUBA4A TWIST1 TWIST2 TXLNB TXNRD2 TXNRD3 TYMS TYW3 UAP1L1 UBA7 UBQLNL UBTD1 ULBP1 ULK4 UNC5B UNC5C USP17L1 USP18 USP43 UST UTP14A VANGL1 VASN VCL VEGFC VIPR2 VIT VMP1 VSIR VSTM4 VWA1 VWA3A VWF WARS1 WDR97 WLS WNT1 WNT10B WNT11 WNT2B WNT3 WNT3A WNT4 WNT5A WNT5B WNT9A WSCD2 WTIP WWC1 WWC2 WWTR1 XK XKR6 YBX3 ZBTB32 ZBTB7B ZC3HAV1 ZCCHC24 ZCWPW1 ZDHHC1 ZDHHC16 ZDHHC22 ZFP36L1 ZFX ZHX2 ZIC1 ZIC4 ZIC5 ZMAT1 ZNF239 ZNF275 ZNF487 ZNF518B ZNF600 ZNF621 ZNF648 ZNF703 ZNRF3
